Source: Rummagene, which extracts columns of genes from supplementary tables. Genes are given as human symbols even where the study used another organism, and not in the table's order.

Genes (21): ABCB11, APOB, CCND2, CD2, CD46, CD74, CD8A, CDH1, CSF2RB, CXCR4, HLA-DMA, ITK, JAK3, LCK, LMAN1, NME7, PAFAH1B1, PRKACB, RASGRP1, SCARB2, SSH1
Column: 12879_2019_Article_4720.nxml--Gene_symbol
Caption: We picked out 173, 162 and **5**  Top 10 genes in gene co-expression network in 3 cohortsCD2HLA-DMALCKCCND2CD8AITKJAK3CSF2RBRASGRP1CXCR4CD74APOBNME7LMAN1CDH1CD46PRKACBSCARB2SSH1PAFAH1B1ABCB11

Paper: PMC6990549
